Paper: PMC3958328
Source: Rummagene, which extracts columns of genes from supplementary tables. Genes are given as human symbols even where the study used another organism, and not in the table's order.

Column: gmb-37-64.nxml--Population_code; gmb-37-64.nxml--Pop
Caption: 15 sampling sites (Table 1). The distances between the sampling sites are shown in **Table 2**  Pairwise geographic distances in kilometers between Acacia caven sampling sitesCICQCSECFSGYIBLGPARNTOVAVFVH
Genes (8): TDO2, QPCT, COX5A, CS, NAMPT, ATP8A2, SLC7A4, NDUFB6
